Gene lists read by software from the paper's tables and supplementary files (Rummagene). Names were converted to human gene symbols, whatever the organism studied; row order is not kept.

Genes (5): ACADM, DGKD, IL18, PYGM, UCP3
Column: 13054_2023_4664_MOESM1_ESM.docx-0-Gene
Caption: Total RNA was extracted from **1**  Additional file 1. Online Supplement

Paper: PMC10629203
